Paper: PMC5433024
Gene lists read by software from the paper's tables and supplementary files (Rummagene). Names were converted to human gene symbols, whatever the organism studied; row order is not kept.

Column: 12864_2017_3746_MOESM3_ESM.xlsx-HEK239site4_analysis_20bp_wind-Unnamed_17
Caption: cells [25]. In addition, we analyzed a dataset generously supplied by the Joung laboratory (HEK29**3**)  An example output of GUIDEseq analysis. (XLSX 72 kb)
Genes (108): ABR ADAM12 ADAMTSL4 ANKRD11 ATG4B ATP2B2 ATP2B3 CACNA1S CACNB4 CC2D1A CDH23 CDH4 CEP135 CEP89 CLMN CNTNAP2 COL18A1 COL23A1 COL5A1 COQ8B CPNE5 CPVL CTBP2 CYBA DALRD3 DBP DCP1A EFNA2 EFR3B EPHB3 EXD3 FREM2 GABRD GFOD2 GLYCTK IGF2R INTS6 ITPR3 JADE1 JAK2 KCNIP3 KCNJ10 KCNK10 KCNQ2 L3MBTL2 LAMA5 LMF1 LNPEP LONP1 MPRIP MROH9 MYO3B NOTCH3 NRG2 NT5DC3 PKHD1 PON2 PPP1R16B PPP1R1A PPP5C PRKCA PRPF18 PTPRN2 RAB11FIP4 RABGGTA RAN RANBP10 RARA RFX3 RIPOR2 RMDN3 ROR1 RPH3AL RUNX1 RYR3 S1PR2 SALL2 SAMD12 SARDH SCFD1 SEC14L5 SEPTIN9 SIPA1L3 SIRT5 SLC2A10 STAG2 SYNJ2 TAFA5 TCERG1L TENT4A TEX22 TEX264 TFAP2A THSD4 TMEM176A TNFRSF1B TNS2 TTYH2 U2SURP UGT1A8 UPP1 WDR91 WWOX ZMAT5 ZNF646 ZNF707 ZNF791 ZSCAN5A
